Gene lists read by software from the paper's tables and supplementary files (Rummagene). Names were converted to human gene symbols, whatever the organism studied; row order is not kept.

Genes (22): APC BMAL1 BRCA1 CDH1 CDH13 CDKN2A CDKN2B CRABP1 DAPK1 ESR1 GATA5 GSTP1 HIC1 IGFBP3 MGMT MLH1 MT-CO2 PYCARD RASSF1 RASSF5 TLE1 TP73
Column: 12864_2016_Article_3259.nxml--Unnamed_0
Caption: tumor suppressors are hypermethylated in their promoter region and repressed in tumor samples [8, **2**]  Crosscheck of cancer-specific co-methylation clusters with genes silenced by promoter hypermethylation in multiple cancer [1, 2, 25, 33, 34]APCBMAL1BRCA1CDH1CDH13CDKN2ACDKN2BCOX2CRABP1DAPK1ESR1GATA5GSTP1HIC1IGFBP3MGMTMLH1NORE1AP14PYCARDRARB2RASSF1ATLE1TP73

Paper: PMC5310283
